Paper: PMC12120773
Source: Rummagene, which extracts columns of genes from supplementary tables. Genes are given as human symbols even where the study used another organism, and not in the table's order.

Column: ADVS-12-2412553-s006.docx-5-Primer
Genes (6): SOX2, BMI1, CAMK2D, SIRT4, ABCG2, CACNA2D1
